Paper: PMC12323717
Gene lists read by software from the paper's tables and supplementary files (Rummagene). Names were converted to human gene symbols, whatever the organism studied; row order is not kept.

Column: Table6.xlsx-Meta-analysis_Results-geneName
Genes (15): PPARG PTGS2 IL17A TNF PLAT CALCA IL1B LEP IL6 CCL2 TLR4 ACE VIP IL2 IFNG
